Gene lists read by software from the paper's tables and supplementary files (Rummagene). Names were converted to human gene symbols, whatever the organism studied; row order is not kept.

Genes (16): TBX1 NF2 RAI1 GK TERT DAZ1 LIMK1 NSD2 DMD UBE3A CDK11B SNRPN NSD1 NF1 SRY PAFAH1B1
Column: 1471-2350-11-102.nxml--Gene_marker
Caption: not only aneuploidies but also micro-level chromosomal aberrations sensitively (see Materials and Methods). Table **2**  Target Diseases of MacArray™ M-chipJAG1, MKKS, SHGC-79896UBE3ATERTTBX1GKKALLIS1CDC2L1DMDNF1NF2SNRPNSRYRAI1NSD1DAZ-LIMK1WHSC1

Paper: PMC2909938
